Paper: PMC5088659
Source: Rummagene, which extracts columns of genes from supplementary tables. Genes are given as human symbols even where the study used another organism, and not in the table's order.

Column: 13073_2016_355_MOESM1_ESM.xlsx-Table_S3-Table_S3_Human_brain_cell_type_enriched_genes
Genes (1429): AACS ABCB4 ABCC5 ABCG2 ABHD14A ABLIM2 ABR ABRAXAS2 ABTB3 ACAA2 ACACB ACBD7 ACD ACHE ACKR3 ACOT11 ACSBG1 ACSS1 ACTL6B ACYP1 ADAM11 ADAM23 ADAM28 ADAMTS18 ADAMTS6 ADAP2 ADARB1 ADCY4 ADD2 ADGRA1 ADGRA3 ADGRE2 ADGRL4 ADGRV1 ADIPOR2 ADORA2B AFAP1 AFF3 AGAP2 AGBL4 AGT AHCYL1 AHCYL2 AIP AJAP1 AKAP5 ALDH1L1 ALDH1L2 ALDH5A1 ALG6 ALOX5AP AMER3 AMOT AMPH ANK1 ANKRD30B ANKRD34C ANKRD55 ANKZF1 ANXA1 ANXA3 AOAH AP2A2 AP3B2 APAF1 APBA1 APBA2 APCDD1 APOD APOE APOLD1 AQP4 ARHGAP20 ARHGAP25 ARHGAP28 ARHGAP44 ARHGEF17 ARHGEF26 ARHGEF28 ARHGEF3 ARL15 ARL4C ARL6 ARMCX4 ARMCX5 ARMCX5-GPRASP2 ARPC5L ARPP21 ARSF ASIC2 ASNS ASPHD2 ATCAY ATG16L1 ATG4C ATP10A ATP13A2 ATP1A3 ATP2B3 ATP6V0C ATP8A2 ATRNL1 B3GALT2 B3GNT5 B4GALT6 B9D1 BABAM1 BAIAP3 BASP1 BBLN BBOX1 BBS2 BCAN BCL11A BCL11B BCL2A1 BCL7A BEND4 BEND6 BEX1 BEX2 BEX5 BICDL1 BID BIRC3 BLNK BMAL2 BMPR1B BOK BSN C10orf90 C11orf87 C15orf61 C1QA C1QB C1orf35 C21orf91 C2orf80 C3 C3AR1 C5AR1 CA14 CA7 CABP1 CACHD1 CACNA1A CACNA1B CACNA1C CACNA1D CACNA1E CACNA1I CACNA2D3 CACNG2 CACNG3 CACNG8 CADM3 CADPS CALB2 CALD1 CALN1 CAMK1G CAMK2A CAMK2N2 CAMKV CAMTA2 CAND2 CAP2 CAPN3 CAPRIN2 CARNS1 CASP1 CATSPER2 CAVIN2 CBLN1 CBLN4 CC2D1A CC2D2B CCDC184 CCDC57 CCDC85A CCK CCL3L1 CCL4 CCNG2 CCR1 CCSAP CCSER1 CD109 CD24 CD300A CD34 CD53 CD83 CD84 CD86 CDC25B CDC42EP4 CDC7 CDH1 CDH18 CDH19 CDH20 CDH7 CDH8 CDH9 CDK14 CDK5 CDK5R1 CDK8 CDKN2D CDO1 CELF3 CELF4 CELF5 CELSR3 CEMIP2 CEND1 CEP126 CERS2 CERS6 CFAP46 CFAP90 CFH CFL2 CHCHD6 CHD5 CHGA CHGB CHID1 CHRM1 CHRM3 CHRNA2 CHST15 CHST2 CHSY3 CIT CKMT1A CKMT1B CLCA4 CLDN10 CLDN11 CLDN5 CLDND1 CLEC1A CLEC7A CLGN CLMN CLSTN1 CLSTN2 CLSTN3 CLTB CLU CLVS1 CMTM6 CMYA5 CNDP1 CNKSR2 CNNM1 CNP CNTN1 CNTN3 CNTN4 CNTN5 CNTN6 CNTNAP2 COA6 COCH COG1 COL9A3 COLQ COPG2 COPRS COQ3 CORO2A COXFA4L2 CPLX2 CPNE5 CPNE7 CPNE9 CPT1C CRACD CREB5 CRHBP CRISPLD2 CRMP1 CRYAB CSF1R CSF3R CSMD1 CSMD2 CSMD3 CTNNA3 CTSC CTSH CTXN2 CX3CR1 CXCL16 CXCL8 CXXC4 CYB561 CYBA CYBB CYFIP2 CYP2E1 CYP4V2 CYP4X1 DAB1 DACH2 DBNDD2 DCAF4L1 DCC DCHS2 DCK DCLK1 DCN DCTN3 DCX DDAH1 DENND5B DEPP1 DGAT1 DGCR2 DGCR6L DGKB DGKD DGKE DGKI DGLUCY DHRS1 DHRS9 DIO2 DIRAS2 DIRAS3 DISP2 DLG3 DLGAP1 DLX5 DLX6 DMTN DNAAF11 DNAH14 DNAH6 DNAH7 DNAJC5 DNM1 DOC2A DOCK8 DOK6 DOP1B DPCD DPP10 DPP4 DPP6 DPY19L3 DRP2 DSCAM DTNA DTX3 DUSP10 DUSP26 EBF1 EBI3 EBP ECE2 EDN3 EDNRB EEF1A2 EFEMP1 EGFL6 EGR2 EHD3 EID2B EIPR1 ELAPOR1 ELAVL2 ELAVL4 ELMOD1 ELOVL1 ELOVL2 ELOVL4 EML5 EML6 ENC1 ENPP2 ENTPD3 ENTPD6 ENTREP1 ENTREP2 EPB41L4B EPDR1 EPHA10 EPHA3 EPHA5 EPHA7 EPHB6 EPHX1 ERBB3 ERC2 ERG ERICH3 ETNPPL ETS1 EVI2B EVL FAAH2 FABP3 FADS2 FAM107B FAM124A FAM133A FAM167A FAM169A FAM181B FAM216A FAM241B FAM3C FAM81A FAR2 FAS FAT1 FAXC FBLL1 FBXL16 FBXL2 FBXL20 FBXO41 FCER1G FCGR1A FCGR3A FGF12 FGF13 FGF14 FGF2 FGF9 FHOD3 FKRP FLRT3 FMNL1 FNBP1L FNDC9 FOLH1 FOXC1 FOXF1 FRMD4B FRMPD4 FRRS1L FRY FRYL FSD1 FSTL5 FXYD5 FXYD6 FZD8 GAB1 GAB3 GABBR2 GABRA1 GABRA3 GABRA4 GABRA5 GABRB2 GABRB3 GABRG2 GABRG3 GAD1 GAD2 GALE GALNT14 GALNT17 GALNT6 GAP43 GAREM2 GAS2 GASK1B GDA GDAP1L1 GFAP GFRA2 GGA2 GGT5 GIMAP4 GJA1 GJB1 GJB6 GJC1 GLI3 GLIS3 GLMN GLRA2 GLS GLS2 GLTP GLUD1 GLUD2 GMCL1 GNA14 GNAL GNB3 GNB5 GNG11 GNG2 GNG3 GOLGA7 GPAM GPC5 GPR12 GPR137C GPR149 GPR158 GPR162 GPR183 GPR37 GPR4 GPR83 GPRASP1 GPX3 GRAMD1C GREM2 GRHL1 GRIA1 GRIA3 GRIK1 GRIK2 GRIN1 GRIN2A GRIN2B GRIN2C GRIP1 GRIP2 GRM1 GRM5 GRM7 GRM8 GSDMB GUCY1B1 H2AC25 H3-5 HAGH HAPLN1 HAVCR2 HCLS1 HCN1 HCN3 HCST HDAC9 HDGFL3 HECW1 HEPH HEXB HGF HGFAC HHIP HIGD1B HK2 HLA-DPB1 HLA-DRA HLA-DRB1 HMGCLL1 HOOK1 HOOK2 HPCAL4 HPGDS HPR HPRT1 HRAS HRH2 HS6ST3 HSD11B1 HSD17B6 HSPA12A HSPB3 HTR5A HUNK HYLS1 IAH1 ICA1 ICAM1 ICOSLG ID4 IDH2 IFI27 IFI30 IFI44 IFI44L IFIH1 IGF1 IGFBP3 IGFBP5 IGSF21 IGSF6 IKZF1 IL10RA IL18 IL1A IL1B IL1RAPL2 IL1RN IL32 IL33 IL6 IL6R IMMP1L INA INF2 INHBB INPP4B IP6K3 IQGAP2 IQSEC3 IRAG1 IRAK2 IRF1 IRS1 ITGA1 ITGA6 ITGA7 ITGAM ITGAX ITGB4 ITM2C ITPR1 JADE2 JAK2 JAKMIP1 JAM3 JHY JPH1 JPH3 JPH4 JPT1 KAT8 KAZN KCNA3 KCNA4 KCNA6 KCNAB2 KCNAB3 KCNB1 KCNB2 KCNC1 KCNC2 KCNC4 KCND2 KCNH1 KCNH2 KCNH3 KCNH7 KCNH8 KCNIP1 KCNIP2 KCNIP4 KCNJ16 KCNJ2 KCNJ3 KCNMB2 KCNN2 KCNN3 KCNQ3 KCNQ5 KCNT1 KCNT2 KCTD12 KCTD13 KCTD16 KHDRBS2 KIAA0513 KIAA1217 KIAA1549 KIF13B KIF1A KIF5A KLF10 KLF13 KLF4 KLHDC3 KLHL13 KLHL29 KLK6 KLRC3 KMO KRT222 KSR2 L1CAM L2HGDH L3MBTL2 L3MBTL3 LAMA1 LAMA4 LAMB3 LAPTM5 LCP1 LDB2 LDB3 LGALS1 LGI2 LGI4 LGR4 LHFPL2 LHFPL3 LHFPL4 LHPP LHX2 LHX6 LIFR LILRB4 LIN7B LINGO2 LITAF LIX1 LMO7 LNP1 LNX1 LOC728392 LPAR1 LPCAT4 LRATD1 LRATD2 LRCH2 LRFN5 LRP11 LRRC2 LRRC32 LRRC39 LRRC4 LRRC7 LRRFIP1 LRRTM2 LYN LYPD5 LYPD6 LYRM9 MACROD2 MAGEE1 MAGEF1 MAL2 MANEAL MAP2 MAP3K9 MAP7D2 MAPK10 MAPK9 MARCKSL1 MARK1 MAST1 MAST3 MB21D2 MBP MC4R MCF2 MCF2L2 MCL1 MCM3AP MCTP1 MDGA2 ME3 MECOM MEGF8 MEIS3 METAP1D METTL26 METTL6 MFGE8 MGST1 MICAL2 MICU3 MINAR1 MLC1 MLLT11 MMD2 MMP16 MMP24 MOAP1 MOBP MORN4 MOSPD2 MPEG1 MRAP2 MRO MRPL17 MRPS23 MS4A7 MSI2 MT1G MT3 MTBP MTCL1 MTCL3 MTUS2 MXRA7 MYBPC1 MYH7 MYL6B MYO10 MYO16 MYRIP MYT1L MZT1 N4BP2 NAALAD2 NABP1 NACC2 NADK2 NAP1L2 NAP1L3 NAPB NBEA NBPF10 NCDN NCKAP1L NCOA5 NDST3 NDST4 NDUFAF5 NECAB2 NEDD4L NEFH NEFL NEFM NEGR1 NEK10 NELL2 NETO2 NEUROD6 NEXMIF NFKBIA NHSL1 NID1 NINJ2 NIPAL3 NIPSNAP3B NISCH NKAIN4 NME1 NMNAT2 NMT2 NNAT NOC2L NOS1AP NOSTRIN NOTCH2 NPAS4 NPM2 NPR3 NPTX1 NPTXR NQO1 NR4A1 NREP NRIP3 NRSN1 NRSN2 NRXN2 NRXN3 NSG1 NSG2 NT5DC3 NT5E NTM NTN4 NTSR2 NUDT10 NUDT11 NWD1 NXPH2 NYAP2 OCA2 OLFM1 OLFM3 OLIG2 OLR1 OMD OPALIN OPCML OPRK1 ORAI2 OSBPL10 OSBPL3 OTUD7B OXCT1 P2RX4 P2RY1 P2RY12 P2RY13 P4HA2 PACC1 PACSIN1 PAFAH1B3 PAK1 PAK3 PAK5 PALLD PAM PAMR1 PAPLN PAQR4 PARP8 PARP9 PATJ PBXIP1 PCDH11X PCDH15 PCDH18 PCDH19 PCDH20 PCDH8 PCLO PCNX2 PCP4L1 PCSK2 PCSK5 PCYOX1L PCYT1B PDE10A PDE2A PDIA2 PDLIM1 PDLIM3 PDXP PDZD4 PGBD5 PGM2L1 PHKA1 PHLPP2 PHTF1 PHYHIP PIANP PIGZ PIK3AP1 PIK3CG PILRB PIN1 PIP4K2A PIP5K1C PITPNM3 PKD1 PKIA PKIB PLA2G5 PLCB1 PLCL1 PLCL2 PLCXD3 PLD3 PLD5 PLEK PLEKHA5 PLEKHA6 PLEKHO2 PLK2 PLPP2 PLPP3 PLPPR4 PLPPR5 PLS1 PLTP PLVAP PLXNA4 PLXNC1 PNMA2 PNMA3 PNMA8A PNMA8B PNOC PODXL2 POLQ POLR3K POMK POP7 PPARGC1B PPFIA4 PPL PPM1E PPOX PPP1R1A PPP1R1B PRC1 PRCP PRDM16 PREX2 PRICKLE2 PRIMA1 PRKAA2 PRKAR2A PRKCE PRMT8 PRODH PRPS1 PRR18 PRRG1 PRSS35 PSD2 PSMG4 PTCHD4 PTGER4 PTHLH PTPN4 PTPN5 PTPRC PTPRN PTPRN2 PTPRR PTPRT PXDNL PXK PYM1 QTRT1 R3HDM1 RAB15 RAB24 RAB26 RAB27B RAB3A RAB3B RAB3C RAB9B RAI1 RANBP17 RAPGEF4 RAPGEFL1 RASAL2 RASD2 RASGEF1A RASGRF1 RBFOX2 RBFOX3 RBM24 RBM47 RBP4 REEP1 REEP2 REEP3 RELN RFK RFX7 RGL3 RGMB RGS1 RGS10 RGS12 RGS20 RGS4 RGS6 RGS7 RGS7BP RHBDL2 RHOU RIDA RIMBP2 RIMKLA RIMS1 RIMS2 RIMS3 RIPOR2 RLBP1 RNASE6 RND2 RNF112 RNF113A RNF128 RNF130 RNF175 RNF182 RNF207 RNF43 ROBO2 RPH3A RPS6KA6 RPS6KL1 RSKR RSPH1 RSPO2 RTKN RTL6 RTN1 RUSC1 RUSC2 RYR2 S100A10 SALL3 SAMSN1 SASH3 SCAI SCAMP5 SCG2 SCIN SCN1A SCN2A SCN2B SCN3A SCN3B SCN7A SCN8A SCN9A SCRG1 SCUBE2 SDC4 SDK2 SEC61A2 SECISBP2L SELENOH SEMA4F SEMA4G SEMA5B SEMA6A SEMA6C SERGEF SERPINA1 SERPINB9 SERPINE2 SERTAD1 SERTAD3 SERTM1 SETBP1 SEZ6 SEZ6L SEZ6L2 SGCD SGK2 SGSM1 SGSM2 SGTB SH2D5 SH3GL2 SH3TC2 SHC3 SHC4 SHFL SHISA9 SHISAL1 SIAH3 SIDT1 SIGLEC10 SIGLEC14 SIGLEC8 SIK1 SIMC1 SLAIN1 SLBP SLC10A4 SLC12A2 SLC12A5 SLC13A5 SLC14A1 SLC15A2 SLC16A7 SLC17A7 SLC1A1 SLC1A2 SLC1A5 SLC24A3 SLC24A4 SLC25A14 SLC25A18 SLC25A27 SLC25A48 SLC26A4 SLC29A1 SLC2A13 SLC2A4 SLC2A5 SLC31A2 SLC32A1 SLC35F2 SLC35F3 SLC35F4 SLC39A12 SLC39A8 SLC41A2 SLC44A1 SLC44A5 SLC47A1 SLC4A10 SLC5A11 SLC5A8 SLC60A1 SLC6A15 SLC6A17 SLC6A7 SLC7A10 SLC7A14 SLC7A6 SLC7A8 SLC8A3 SLC9A2 SLC9B2 SLCO2B1 SLIT1 SLITRK3 SLITRK4 SLITRK5 SMARCD3 SMIM43 SNAP25 SNAP91 SNAPC5 SNCB SNRPN SNTA1 SNTG1 SOCS6 SORCS1 SORCS2 SORCS3 SOX11 SOX2 SOX8 SOX9 SP8 SPAG1 SPARCL1 SPATA33 SPATA6 SPATA6L SPEF2 SPHKAP SPIN3 SPINT2 SPMIP5 SPRYD3 SPTAN1 SPTBN2 SRM SRRM3 SRRM4 SRSF12 SSBP3 SSTR1 ST18 ST8SIA1 ST8SIA3 ST8SIA5 STAC2 STAR STAT4 STK10 STMN2 STMN3 STON2 STS STX1A STX3 STXBP1 STXBP5L SULT4A1 SURF2 SUSD4 SV2A SV2B SVOP SYCE1 SYN1 SYN2 SYN3 SYNGR3 SYNPR SYT1 SYT12 SYT13 SYT16 SYT17 SYT4 SYT6 SYT7 SYTL5 TAC3 TACC2 TACR1 TAFA2 TAGLN3 TAL1 TASL TASP1 TBC1D7 TBC1D9 TBX18 TBX3 TBXAS1 TCEAL2 TCEAL5 TCEAL6 TENM1 TENM4 TES TF TGM2 THEMIS2 THRB THSD1 THSD4 THY1 TIAM2 TIMM50 TINAGL1 TJAP1 TLCD1 TLE2 TLE5 TLR1 TLR2 TM4SF18 TMEM106C TMEM123 TMEM130 TMEM132B TMEM144 TMEM151B TMEM164 TMEM165 TMEM178A TMEM183A TMEM196 TMEM232 TMEM25 TMEM35B TMEM47 TMEM59L TMT1A TMTC4 TNFRSF25 TNS3 TOP6BL TP53BP2 TP53I11 TPCN1 TPD52L1 TRANK1 TRAPPC2L TREM2 TRIB1 TRIL TRIM24 TRIM3 TRIM32 TRIM36 TRIM37 TRIM46 TRIM47 TRMT9B TRPC4 TRPS1 TSHZ3 TSPAN13 TSTD1 TTC39B TTC7B TTC9 TTC9B TTLL1 TTPA TTYH1 TUBA8 TUBB3 TUFT1 TULP3 TUSC3 TWIST1 TYROBP UBASH3B UBE2QL1 UBE2T UBE3D UCHL1 UCP2 UGT8 ULK3 UNC13A UNC13C UNC5A UNC5D UNC80 UPP1 URGCP UROS USP54 UTRN VAT1L VCAM1 VEGFA VEZF1 VOPP1 VSIG4 VSNL1 VSTM2A VSTM2L VWA1 VWA5B2 VWC2 VWC2L WASF1 WDFY4 WDR19 WFS1 WHRN WIF1 WIPF3 WLS WSCD2 XIRP1 XKR4 XKR6 XTBD1 YJEFN3 YTHDC2 ZBBX ZC3HAV1 ZCCHC12 ZDHHC22 ZDHHC9 ZER1 ZFR2 ZFYVE27 ZFYVE9 ZNF135 ZNF142 ZNF233 ZNF385B ZNF385D ZNF423 ZNF512 ZNF519 ZNF540 ZNF554 ZNF567 ZNF667 ZNF711 ZNF780B ZNF804A ZNG1F ZNRF3

Column: 13073_2016_355_MOESM1_ESM.xlsx-Table_S4a-Unnamed_1
Genes (2044): A2M AACS AAK1 AASDHPPT ABCA2 ABHD10 ABHD12 ABHD2 ABI2 ABLIM2 ABR ABRACL ACACB ACAP2 ACER3 ACLY ACOT7 ACSL3 ACSL6 ACTA2 ACTB ACTN1 ACTR10 ACTR2 ACTR3B ACTR6 ADAM11 ADAM22 ADAM23 ADARB1 ADCY1 ADCYAP1R1 ADD1 ADD3 ADGRB3 ADGRL3 ADM ADRB1 AFF3 AGAP1 AGAP3 AGL AGO2 AGO3 AGPAT3 AHI1 AHNAK AIG1 AK1 AK3 AK4 AK5 AKAP12 AKAP5 AKR7A2 AKT3 AKTIP ALCAM ALDH5A1 ALDH6A1 ALG13 AMER2 AMFR AMPH ANAPC16 ANK2 ANK3 ANKFY1 ANKIB1 ANKMY2 ANKRD11 ANKRD13A ANKRD17 ANKRD18A ANKRD36 ANKRD36B ANKRD37 ANKRD46 ANKRD9 ANKS1B ANLN ANO3 ANO5 ANO6 ANP32A ANP32E ANTXR1 ANXA2 ANXA5 AP1M1 AP1S2 AP2A1 AP2A2 AP2S1 AP3B2 AP3M2 APBA2 APC APLP2 APOLD1 APOOL AQP1 AQP4 ARF1 ARF3 ARFGEF3 ARHGAP21 ARHGAP26 ARHGAP32 ARHGDIA ARHGEF3 ARHGEF4 ARHGEF7 ARHGEF9 ARIH1 ARIH2 ARL4C ARL5A ARL6IP5 ARL8B ARMC1 ARMCX3 ARMCX5 ARPC5L ARPP19 ARPP21 ARRDC3 ARRDC4 ASH1L ASMTL ASNS ASPA ASPNAT ASTN1 ATG12 ATL1 ATMIN ATN1 ATP1A2 ATP1A3 ATP1B1 ATP2A2 ATP2B1 ATP2B2 ATP2B3 ATP5F1B ATP5F1D ATP5IF1 ATP5MC3 ATP5MF ATP5MJ ATP5PD ATP6AP2 ATP6V0A1 ATP6V1A ATP6V1B2 ATP6V1C1 ATP6V1D ATP6V1E1 ATP6V1G2 ATP6V1H ATP8A2 ATP9A ATPAF1 ATR ATRAID ATRNL1 ATRX ATXN1L AUH AURKAIP1 AVL9 AZIN1 B2M B3GAT2 B4GALT5 B4GALT6 BAG4 BAG5 BANF1 BASP1 BBS7 BBX BCAP29 BCAS1 BCAT1 BCL11A BCL11B BDP1 BECN1 BEND6 BEX1 BEX2 BEX4 BEX5 BGN BIRC6 BKGD BMERB1 BMPR1B BMPR2 BNIP3L BOK BORCS7 BPNT2 BPTF BRD10 BRD2 BRD3 BRD4 BRWD1 BSCL2 BSG BSN BTBD10 BTBD2 BTBD6 BTBD8 BTG1 BUB3 C11orf58 C11orf96 C12orf76 C14orf132 C15orf61 C18orf32 C1QA C1QBP C1orf115 C1orf122 C1orf216 C21orf91 C2orf69 C2orf80 C6orf136 C6orf62 C6orf89 CA10 CA2 CAB39 CAB39L CABP1 CACNA1B CACNA1E CACNA2D1 CACNA2D3 CACNB2 CACNG3 CACNG8 CACYBP CADM1 CADM2 CADM3 CALD1 CALM1 CALM3 CALN1 CALY CAMK1D CAMK2A CAMK2B CAMK2D CAMK2N1 CAMK4 CAMKK2 CAMKV CAMSAP2 CAMTA1 CANX CAP2 CAPN3 CAPRIN1 CAPRIN2 CAPZA2 CARMIL1 CASD1 CASK CASP2 CAT CBFB CBLN2 CBR1 CBX5 CBX6 CCAR1 CCDC136 CCDC6 CCDC85A CCDC85B CCDC88A CCK CCNDBP1 CCNY CCPG1 CCT2 CCT6A CD163 CD200 CD22 CD44 CD47 CD59 CD9 CD99 CD99L2 CDC14B CDC42 CDC42BPA CDC50A CDC5L CDH18 CDK19 CDK5R1 CDK5RAP3 CDK6 CDKN1C CDO1 CDS1 CEBPD CELF2 CELF4 CELF5 CELF6 CENATAC CEP15 CEP170 CEP350 CEP68 CERS2 CERS6 CERT1 CFAP20 CFAP263 CFAP36 CFH CFL2 CGNL1 CHCHD10 CHCHD6 CHD9 CHGB CHL1 CHML CHMP5 CHN1 CHRM1 CHRM3 CHST1 CHURC1 CIPC CIRBP CISD1 CIT CITED2 CLASP2 CLCN3 CLCN4 CLIC4 CLPTM1 CLTB CMIP CMTM4 CMTM5 CNDP1 CNKSR2 CNOT2 CNOT7 CNPY2 CNR1 CNRIP1 CNST CNTN1 CNTN2 CNTN3 CNTNAP2 CNTNAP4 COL16A1 COL1A2 COMMD7 COPA COPRS COPS4 COPS7A COPS8 COX11 COX14 COX5A COX6B1 COX7B CPEB4 CPLX1 CPM CPNE2 CPNE3 CPNE4 CPNE5 CPSF2 CRACDL CRBN CREB1 CREB5 CREBRF CREBZF CRTAP CRYAB CRYM CSDE1 CSRNP3 CSRP1 CSRP2 CTBP1 CTTN CUL5 CXCL14 CXCR4 CXXC5 CYBRD1 CYCS CYP26B1 CYP46A1 CYP4X1 CYRIA DAD1 DARS1 DAZAP2 DCAF5 DCLK1 DCN DCTN1 DCTN3 DCTN4 DCUN1D1 DDA1 DDIT4 DDR1 DDR2 DDX1 DDX17 DDX24 DDX3X DENND11 DENR DGKE DHX36 DICER1 DIP2B DIPK2A DIRAS1 DIRAS2 DIXDC1 DKK3 DLC1 DLG1 DLG2 DLGAP4 DMAC1 DMD DMTN DMXL2 DNAAF9 DNAH3 DNAJA2 DNAJA4 DNAJB14 DNAJB2 DNAJC15 DNAJC27 DNAJC3 DNAJC5 DNAJC6 DNM1 DNM1L DNM3 DOCK10 DOCK3 DOCK5 DOCK7 DOK6 DPP6 DPP8 DSP DSTN DTNA DUSP6 DYNC1H1 DYNC1I1 DYNC1LI1 DYNC1LI2 DYNC2LI1 DYNLT1 DYNLT3 DZIP1 ECHDC1 ECHS1 EDEM3 EDF1 EDIL3 EEF1A2 EEIG2 EFHD1 EFNA5 EFNB2 EFR3A EGFR EGLN1 EGR1 EGR3 EGR4 EHD3 EID1 EID2 EIF1 EIF1AX EIF2AK2 EIF2S1 EIF2S3 EIF3A EIF3M EIF4E EIF4G3 EIF5 EIF5A EIF5A2 EIF5B ELAVL2 ELAVL4 ELK4 ELL2 ELMOD1 ELOB ELOVL1 ELOVL4 ELOVL7 ELP3 EMP1 ENAH ENC1 ENO1 ENO2 ENPP2 ENPP4 ENPP5 ENSA ENTPD4 EPB41L1 EPB41L2 EPB41L3 EPC1 EPDR1 EPHA4 EPM2AIP1 EPRS1 ERBB3 ERBIN ERC2 ERGIC2 ERICH3 ERLEC1 ERMN ERMP1 ESF1 ETNK1 ETV1 EVI2A EVL EXOC5 EXOC6B EXTL2 FAHD1 FAM107A FAM107B FAM124A FAM13A FAM162A FAM169A FAM174A FAM217B FAM221A FAM234B FAM3C FAR1 FARSB FAT3 FBLL1 FBXO21 FBXO3 FBXO31 FBXO45 FBXO9 FBXW7 FEZ2 FGD4 FGF1 FGF12 FGF13 FGF14 FGFR1OP2 FGFR2 FGFR3 FHL1 FIBP FIS1 FKBP11 FKBP1A FKBP1B FLRT2 FLT1 FMNL2 FN1 FNBP1 FNIP2 FOLR1 FOXN2 FRY FRYL FUNDC1 FXR1 FXYD6 FXYD7 FYN FYRD1 FZD3 G3BP1 G3BP2 GAB1 GABARAPL1 GABBR1 GABBR2 GABRA1 GABRA2 GABRA4 GABRA5 GABRB2 GABRB3 GABRD GABRG2 GAD1 GAD2 GADD45B GALNT11 GALNT15 GALNT16 GALNT17 GAP43 GAPDH GAS7 GATAD1 GATAD2B GATC GATM GCC2 GDA GDAP1 GDE1 GDI2 GDPD1 GEM GFAP GGNBP2 GHITM GJB1 GLDN GLG1 GLOD4 GLRB GLS GLTP GLUD1 GLUD2 GLUL GNA13 GNAI1 GNAL GNAO1 GNAQ GNAS GNB1 GNB5 GNG2 GNG3 GOLGA8A GOLGA8B GOLIM4 GOLM1 GOLT1B GOSR1 GOT1 GPD1L GPI GPM6A GPM6B GPR155 GPR158 GPR37 GPRASP1 GPRASP2 GPRC5B GRAMD2B GRIA1 GRIA2 GRIA3 GRIA4 GRIN1 GRIN2A GRK3 GRM5 GRSF1 GSK3B GSKIP GSN GSPT1 GSTA4 GSTO1 GTF3C5 GUCY1A1 GUCY1B1 GUK1 GZF1 H3-3B H4C3 HABP4 HACD3 HADH HADHA HAPLN4 HARS1 HBD HDAC11 HDGFL3 HDHD2 HERC1 HHATL HHIP HIBCH HIKESHI HINT1 HIP1 HIPK1 HIPK2 HLA-DRA HLF HMGB1 HMGCR HNRNPA2B1 HNRNPC HOMER1 HOOK1 HOPX HP1BP3 HPCA HPCAL1 HPCAL4 HPRT1 HS6ST2 HSP90AA1 HSP90AB1 HSP90B1 HSPA12A HSPA13 HSPA2 HSPA4 HSPA8 HSPB8 HSPD1 HSPH1 HTR2A HYCC1 HYCC2 IARS1 ID1 ID4 IDH3A IDH3B IDS IER5 IFI27 IFITM3 IFNGR1 IFRD1 IFT57 IGDCC4 IGF1R IGFBP7 IGIP IGSF11 IMMT INA ING3 INIP INO80D INPP4A INPP5F INSIG1 IPCEF1 IPO7 IQCK IQGAP1 IQSEC1 IRAG1 IRF2BP2 ISCA1 ITFG1 ITGB1BP1 ITGB4 ITPKB ITPR1 ITSN1 IVNS1ABP JAKMIP1 JAM3 JAZF1 JMJD1C JPH3 JPT1 JUND KALRN KAT6A KBTBD6 KCNA1 KCNA2 KCNAB1 KCNB1 KCND2 KCND3 KCNF1 KCNIP4 KCNJ10 KCNJ3 KCNJ9 KCNMA1 KCNMB4 KCNN3 KCNQ2 KCNQ5 KCTD12 KDM2A KDM4B KDM5A KHDRBS1 KIAA0513 KIAA0930 KIAA1549L KIF13A KIF1A KIF21A KIF3A KIF3B KIF3C KIF5A KIF5B KIF5C KIFAP3 KIFBP KIFC2 KITLG KLC1 KLF9 KLHDC10 KLHDC3 KLHL12 KLHL24 KLHL42 KLHL5 KMT2A KMT2C KMT2E KMT5B KPNA2 KPNA3 KPNA4 KPNB1 KRAS KRIT1 KRT222 KTN1 L1CAM LAMP1 LAMP2 LAMP5 LAMTOR3 LAMTOR4 LANCL1 LANCL2 LAPTM4B LARP1 LCMT1 LDB2 LDLRAD3 LENG8 LEPR LEPROT LGALS1 LHX2 LIFR LIMCH1 LIPA LITAF LMBRD2 LMLN LMO4 LMTK2 LNPEP LNX1 LONP2 LONRF2 LPAR1 LPCAT4 LPIN1 LPP LRATD1 LRATD2 LRIG2 LRP11 LRP6 LRPPRC LRRC40 LRRC47 LRRC4B LRRC7 LRRC8B LRRFIP1 LRRTM2 LSAMP LSM11 LSM12 LSM4 LSS LTBP3 LUC7L3 LY6H LYNX1 LYPLA1 LYRM2 LYRM7 LZTFL1 MACF1 MAFK MAG MAGED1 MAGT1 MAL2 MALSU1 MAML2 MAN2A1 MAP1B MAP2 MAP2K1 MAP2K4 MAP3K2 MAP3K20 MAP3K7 MAP4 MAP4K3 MAP4K4 MAP4K5 MAP7D2 MAP9 MAPK1 MAPK10 MAPK8IP1 MAPK9 MAPRE1 MAPRE2 MAPRE3 MAPT MARCKS MAST3 MAST4 MAT2A MATR3 MBD4 MBNL2 MBP MCFD2 MCL1 MCM3AP MCTP1 MDH1 MDM4 MECP2 MED13 MEF2C MEGF10 MET METTL14 METTL9 MFAP3L MFF MFSD6 MGA MIB1 MICAL2 MICOS13 MICU3 MID1IP1 MIER1 MIF MIGA1 MKKS MKLN1 MKNK1 MKRN1 MLLT11 MOAP1 MOB3B MOBP MOG MOSMO MPC2 MPDZ MPHOSPH8 MRAP2 MRPL15 MRPL19 MRPL30 MRPL36 MRPL41 MRPL55 MRPS23 MRPS24 MRTFB MS4A7 MSI2 MSL1 MSN MTDH MTF2 MTMR10 MTMR12 MTMR4 MTURN MTUS1 MTX3 MXD4 MXI1 MYCBP2 MYEF2 MYH10 MYL6B MYLIP MYLK MYO9A MYT1L MZT1 MZT2A N4BP2L2 NAA20 NAA25 NAA38 NACC2 NALCN NALF1 NAMPT NAP1L2 NAP1L3 NAP1L5 NAPA NAPB NAPG NASP NAV1 NAXE NBEA NBL1 NBPF10 NCALD NCAM1 NCDN NCEH1 NCKIPSD NCOA7 NCS1 NDFIP1 NDFIP2 NDN NDRG2 NDRG3 NDRG4 NDUFA10 NDUFA11 NDUFA13 NDUFA2 NDUFA5 NDUFAB1 NDUFAF4 NDUFB1 NDUFB10 NDUFV1 NDUFV2 NEBL NECAB1 NECAP1 NEDD4L NEFH NEFL NEFM NEGR1 NELL2 NETO2 NEXMIF NFAT5 NFIA NFIB NFIC NFKBIA NGEF NGRN NIPA1 NIPAL2 NIPAL3 NIPSNAP2 NISCH NKTR NKX2-2 NLK NME1 NME7 NMNAT2 NMRAL1 NNT NOL4 NOP56 NOTCH2 NPAS3 NPC1 NPC2 NPEPPS NPHP3 NPTN NPTX1 NPTX2 NPTXR NQO1 NR1D2 NR2E1 NR3C1 NRG3 NRGN NRIP1 NRIP3 NRN1 NRSN1 NRXN1 NRXN2 NRXN3 NSD3 NSF NSFL1C NSG1 NSG2 NSMCE1 NSMF NT5DC1 NTM NTRK2 NTRK3 NUCKS1 NUDCD2 NUDT11 NUDT14 NUDT21 NUFIP2 NUP133 NUPR1 OAZ2 OCIAD1 ODR4 OGA OGDHL OGFRL1 OGN OGT OLA1 OLFM1 OPCML OPHN1 OPN3 OPTN OSBPL1A OSBPL8 OST4 OTUB1 OXCT1 OXR1 PAAF1 PABPC1 PABPN1 PACC1 PACSIN1 PADI2 PAFAH1B1 PAFAH1B2 PAIP1 PAIP2 PAIP2B PAK1 PALLD PAM PAPOLA PAPSS1 PARM1 PARP2 PAX6 PBX1 PCBP2 PCDH7 PCDH8 PCDH9 PCDHGA3 PCLO PCM1 PCMT1 PCMTD1 PCMTD2 PCP4 PCSK1 PCSK1N PCSK2 PCYOX1 PDE1A PDE4A PDE4DIP PDE8B PDGFA PDHX PDIA3 PDK3 PDK4 PDP1 PDPK1 PDZD4 PECAM1 PEG10 PEG3 PELI3 PET117 PEX11B PEX5L PFDN4 PFKM PFKP PFN2 PGAP4 PGBD5 PGK1 PGM2L1 PGRMC1 PHACTR2 PHF20 PHGDH PHIP PHYH PHYHIP PI4KA PIANP PIAS1 PICALM PIGY PIK3C2A PIK3CA PIK3CB PIK3R1 PILRB PINK1 PIP4K2A PITHD1 PITPNC1 PITPNM3 PJA2 PKIA PKN2 PKP4 PLAAT3 PLCB1 PLD3 PLEC PLEKHA1 PLEKHA5 PLEKHB2 PLEKHH1 PLK2 PLOD2 PLP1 PLPBP PLPP3 PLPPR4 PMP2 PMP22 PNISR PNMA2 PNMA3 PNMA8A PNMA8B PNO1 PNPLA8 PODXL POGK POLK POLR2E POMGNT2 PPFIA2 PPFIBP1 PPHLN1 PPIA PPIF PPIG PPM1B PPM1E PPM1H PPM1L PPP1CB PPP1R12A PPP1R14A PPP1R2 PPP1R7 PPP1R9A PPP1R9B PPP2R2C PPP2R2D PPP2R5C PPP2R5E PPP3CA PPP3CB PPP6C PPTC7 PRDX5 PRDX6 PREPL PREX1 PRICKLE1 PRKACB PRKAR1A PRKAR1B PRKAR2B PRKCB PRKCE PRKCI PRKCZ PRKDC PRMT2 PRMT8 PRNP PROX1 PRP4K PRPF38B PRPF40A PRRC2C PRRG1 PRUNE2 PRXL2A PSAP PSAT1 PSD3 PSEN1 PSMA1 PSMA3 PSMB3 PSMD1 PSMD12 PSMD8 PSMG3 PSPH PTEN PTK2 PTMA PTN PTP4A1 PTP4A2 PTPN11 PTPN5 PTPRD PTPRN2 PTTG1IP PURA PVALB PWP1 PXK QKI QSER1 QTMAN R3HDM1 RAB10 RAB11A RAB11FIP2 RAB11FIP4 RAB13 RAB14 RAB15 RAB18 RAB1A RAB27B RAB2A RAB2B RAB31 RAB3C RAB3IP RAB40C RAB4A RAB5A RAB6A RAB6B RAB7A RABEP1 RABGAP1 RABGAP1L RABGGTB RABL6 RAD21 RAD23A RAD23B RALYL RANBP1 RANBP2 RANBP9 RANGAP1 RAP1GDS1 RAP2A RAPGEF2 RAPH1 RASA1 RASA2 RASAL2 RASGEF1A RASGRF2 RASGRP1 RASSF8 RBBP4 RBBP6 RBFOX1 RBFOX2 RBFOX3 RBIS RBM25 RBM26 RBM39 RBM6 RBMS1 RBMX RBP4 RBP7 RBPJ RBSN RC3H1 RC3H2 RCAN2 RCBTB1 RCHY1 RCN2 RDX RECK REEP1 REEP3 REEP5 RELL1 REPS2 RETREG2 RFK RFX3 RFX4 RGS1 RGS2 RGS4 RGS7 RHBDD2 RHOBTB3 RHOQ RHOU RICTOR RIGI RIMBP2 RIMS1 RIMS2 RIMS3 RLIM RNF112 RNF115 RNF13 RNF130 RNF14 RNF141 RNF144B RNF146 RNF175 RNF187 RNF41 RNF6 RNFT2 RNPC3 RO60 ROMO1 RORB RPAIN RPH3A RPL37A RPL38 RPRD1A RPS27 RPS6KB1 RSBN1 RSF1 RTF1 RTF2 RTKN RTN1 RTN3 RUFY3 RUNDC3A RUNX1T1 RYBP RYR2 S100A10 SACS SAE1 SALL1 SAMD4A SAMHD1 SAP30L SAR1B SARNP SASH1 SAT2 SATB2 SC5D SCAF11 SCAI SCAMP1 SCARB2 SCD SCD5 SCG2 SCG3 SCG5 SCN1A SCN2A SCN2B SCN3B SCN4B SCN8A SCOC SCYL1 SDAD1 SDC4 SEC11C SEC14L1 SECISBP2 SECISBP2L SEH1L SELENOH SELENOM SELENOS SEMA4D SEMA6A SEMA6D SEPTIN10 SEPTIN11 SEPTIN3 SEPTIN6 SEPTIN8 SERF2 SERINC3 SERPINA1 SERPINI1 SESTD1 SET SEZ6L SEZ6L2 SF1 SF3B1 SFRP2 SFSWAP SFT2D1 SGK3 SGPP1 SGSM1 SGSM2 SGTB SH2D5 SH3BGRL2 SH3BP5 SH3GL2 SH3GL3 SH3GLB2 SHANK2 SHC3 SHISA6 SHOC2 SIK3 SIPA1L1 SIRPA SKAP2 SKIC8 SLAIN1 SLBP SLC12A2 SLC12A5 SLC14A1 SLC16A14 SLC16A6 SLC16A7 SLC16A9 SLC17A6 SLC17A7 SLC18B1 SLC1A2 SLC1A4 SLC20A1 SLC22A23 SLC24A2 SLC25A11 SLC25A12 SLC25A16 SLC25A18 SLC25A27 SLC25A36 SLC25A37 SLC25A40 SLC26A2 SLC2A13 SLC30A9 SLC35A1 SLC35B2 SLC35B4 SLC35F1 SLC38A1 SLC38A2 SLC39A10 SLC39A6 SLC44A1 SLC4A4 SLC60A1 SLC6A13 SLC6A8 SLC7A11 SLC7A5 SLC9A6 SLC9D1 SLCO1C1 SLCO3A1 SLIRP SLIT1 SLIT2 SLITRK4 SLITRK5 SLU7 SMAD1 SMAD5 SMAP1 SMARCA2 SMIM14 SMIM15 SMIM19 SMIM3 SMIM43 SMYD2 SNAP25 SNAP91 SNAPC5 SNCA SNCB SNCG SNRNP25 SNRPN SNX1 SNX10 SNX27 SNX29 SNX5 SNX6 SNX9 SOCS7 SON SORBS2 SORT1 SOS1 SOX10 SOX2 SOX8 SOX9 SPAG9 SPARC SPEN SPG7 SPIN1 SPIRE1 SPMIP6 SPOCK3 SPOPL SPPL3 SPTBN1 SPTLC2 SPX SRGAP2C SRGN SRP68 SRP72 SRPK2 SRRM1 SRRM2 SRRM4 SRSF1 SRSF11 SRSF3 SRSF5 SRSF7 SSBP1 SSBP3 SSPN SST SSX2IP ST18 ST6GALNAC5 ST8SIA3 STAG2 STAMBPL1 STAT3 STK39 STMN2 STOML1 STON2 STOX2 STRBP STRN STUM STX1A STXBP1 STXBP5L STXBP6 SUB1 SUCLA2 SUDS3 SULT4A1 SUMO1 SV2A SV2B SV2C SVIP SVOP SYBU SYN1 SYN2 SYNCRIP SYNE1 SYNE3 SYNGR3 SYNJ1 SYNJ2 SYNJ2BP SYNPO SYNPR SYP SYPL1 SYT1 SYT13 SYT4 TAB3 TAF1D TAF9 TAFA1 TAFA5 TAGLN TAGLN3 TANC1 TAOK1 TAX1BP1 TBC1D24 TBC1D5 TBC1D9 TBL1XR1 TCAF1 TCEA2 TCEAL2 TCEAL7 TCEAL8 TCERG1 TCF4 TCF7L2 TCFL5 TCP1 TCTN2 TEAD1 TECPR1 TEF TENM2 TENT2 TERF1 TERF2IP TESPA1 TF TGFBR1 TGFBR3 THOC7 THRB THUMPD1 THY1 THYN1 TIAM1 TIAM2 TIMM17A TIMM23 TIMP2 TJP1 TJP2 TKT TLE5 TM2D1 TM2D3 TM9SF3 TMBIM4 TMBIM6 TMCC1 TMCC3 TMED2 TMED4 TMEFF2 TMEM106B TMEM123 TMEM126A TMEM126B TMEM130 TMEM14A TMEM151B TMEM158 TMEM160 TMEM165 TMEM178A TMEM181 TMEM230 TMEM245 TMEM260 TMEM263 TMEM35A TMEM47 TMEM50A TMEM59L TMEM64 TMEM70 TMEM87A TMEM9 TMEM98 TMEM9B TMTC1 TMTC2 TMTC3 TMTC4 TNPO1 TNPO2 TNRC6A TNRC6C TNS3 TOB1 TOB2 TOMM20 TOMM5 TOMM70 TPD52 TPGS2 TPM2 TPP1 TPPP TPR TPRG1L TRA2A TRAK2 TRAM1 TRAPPC4 TRAPPC6B TRIL TRIM2 TRIM33 TRIM37 TRIM4 TRIM8 TRIM9 TSC22D2 TSLIG3A TSNAX TSPAN13 TSPAN3 TSPAN5 TSPAN7 TSPYL1 TSPYL4 TSTD1 TTC14 TTC19 TTC3 TTC39C TTC7B TTF1 TTL TTLL7 TTYH2 TUB TUBA4A TUBB TUBB2A TUBB3 TUBB4B TUG1 TULP4 TUSC3 TWF1 TXNIP UBE2B UBE2D3 UBE2E2 UBE2H UBE2K UBE2L3 UBE2M UBE2N UBE2QL1 UBE2R2 UBE2V2 UBE2Z UBE4A UBLCP1 UBQLN2 UBR4 UBXN4 UBXN6 UBXN7 UCHL1 UFM1 UGCG UGP2 UGT8 UHMK1 UNC5A UNC80 UPF3A UQCRC1 UQCRC2 UQCRFS1 URI1 USP11 USP14 USP30 USP31 USP33 USP34 USP47 USP54 UTP4 UVSSA VAMP1 VAMP2 VAMP3 VAPA VCAN VDAC1 VDAC3 VEZF1 VEZT VGLL4 VPS13A VPS28 VPS29 VPS35 VPS36 VPS50 VSNL1 VSTM2A VXN WAC WASF1 WASF2 WASHC3 WASHC4 WASL WDR11 WDR47 WDR7 WIF1 WIPF3 WLS WNK1 WSB1 WSB2 WTAP WWP1 XIAP XK XKR4 YAP1 YARS1 YME1L1 YPEL2 YPEL5 YTHDC2 YTHDF1 YTHDF2 YWHAB YWHAE YWHAG YWHAH YWHAZ YY1 ZBTB16 ZBTB18 ZBTB20 ZBTB21 ZBTB38 ZBTB41 ZC3H15 ZCCHC2 ZCCHC24 ZDHHC9 ZEB2 ZFAND2A ZFAND5 ZFP36L1 ZFP36L2 ZFP90 ZFP91 ZFR ZHX1 ZKSCAN1 ZMAT3 ZMYND11 ZMYND8 ZNF148 ZNF207 ZNF24 ZNF25 ZNF281 ZNF292 ZNF365 ZNF397 ZNF404 ZNF462 ZNF532 ZNF540 ZNF622 ZNF638 ZNF652 ZNF704 ZNF706 ZNF711 ZNF827 ZNF83 ZRANB2 ZSWIM6 ZYG11B

Column: 13073_2016_355_MOESM1_ESM.xlsx-Table_S7-Unnamed_3
Genes (915): A1CF AACS AAK1 ABCA1 ABCA12 ABHD16B ACE2 ACER3 ACP3 ACRV1 ACTA2 ACVR1B ADAM10 ADAM22 ADAM7 ADAMTS18 ADCK5 ADCY1 ADCY2 ADD3 ADGRA1 ADGRL1 ADSS1 AFF3 AFF4 AGA AGER AIDA AJUBA AK7 AKAP12 AKAP13 AKT1 AKT2 ALDOA AMIGO1 AMPH ANAPC13 ANAPC7 ANGEL2 ANKRD39 ANP32A ANXA6 AP2S1 AP3B2 AP3M2 APBB3 APEX1 APLP2 APMAP APOA1 APPBP2 ARF1 ARFGAP2 ARHGAP44 ARHGDIG ARHGEF28 ARHGEF40 ARHGEF5 ARL2BP ARPC5L ARRDC3 ASB6 ASIC2 ASNS ASPNAT ASXL2 ATCAY ATE1 ATG16L2 ATP11A ATP13A2 ATP1A1 ATP1A3 ATP2A1 ATP2A3 ATP2C1 ATP5F1B ATP5F1C ATP5F1D ATP5IF1 ATP5MF ATP5MJ ATP6V0A2 ATP6V0C ATP6V0E2 ATP6V1F ATP6V1G1 ATP6V1G2 ATXN3L ATXN7L3 B4GALT5 BABAM2 BACC1 BAIAP2L2 BAP1 BBLN BCAP31 BCCIP BCL11A BCL6B BCL7B BFSP1 BLTP1 BLTP2 BLTP3B BMPR2 BNIP2 BOC BRD3OS BROX BSN C11orf87 C18orf54 C1orf115 C21orf91 C5orf22 C5orf24 C8B C8orf76 CA13 CACNG3 CACUL1 CADM3 CADPS CALHM5 CAMKK2 CAPRIN1 CAPZA1 CAPZB CARMIL2 CARTPT CASK CASR CBL CCDC169 CCDC17 CCDC184 CCDC59 CCDC85C CCNA2 CCSAP CD80 CD84 CD99L2 CDC42 CDC42SE1 CDH18 CDH26 CDK5 CDK6 CDSN CDYL CEBPG CEBPZ CELA2A CENPI CENPL CEP85L CFAP410 CFAP43 CFAP44 CFDP1 CGGBP1 CHCHD10 CHD2 CHRM3 CIAPIN1 CKAP4 CLASP1 CLDN18 CLSTN1 CLTB CLU CMAS CMTM6 CNEP1R1 CNIH2 CNOT4 CNR2 COBLL1 COG1 COL1A2 COL27A1 COL6A1 COPE COPG1 COPS7A COQ10B COX20 COX6B1 COX7B COX8A CPA3 CPEB2 CPEB4 CPED1 CPLX2 CPM CPQ CPSF1 CR1 CRMP1 CRYGA CS CSH2 CSNK2A2 CSTF2T CTBP1 CTSB CTXN3 CUL4A CX3CL1 CXCL14 CXCR4 CYC1 CYP11B1 CYP2A6 CYP3A43 CYP4V2 CYP51A1 CYP8B1 DAB2IP DAZAP1 DAZAP2 DBT DCAF6 DCLK1 DCTN1 DCTN4 DCUN1D1 DDOST DDR2 DEAF1 DENR DEPDC1 DGKE DIO3 DIRAS1 DLG3 DLGAP3 DNAJA1 DNAJC3 DNAJC4 DNASE2B DNTT DOCK1 DOCK11 DOCK9 DPP4 DPYSL4 DRG1 DTNA DUSP6 DZIP1 EEA1 EEIG2 EFCAB14 EFNB2 EFTUD2 EIF1 EIF3F EIF4B ELL2 ELOVL7 ELP3 EMSY EMX1 ENO2 ENTREP2 EPC1 EPHA4 EPM2AIP1 EPN3 EPS15 ERBIN ERC2 ERI1 ERO1A ETV6 EVA1B EXOC3L4 EXOSC5 EZH1 FAM20B FAP FAXC FBXL15 FBXO31 FBXW11 FBXW2 FCHO2 FDX2 FGF9 FHL2 FIBP FKBP3 FLOT2 FLT1 FMNL3 FMO1 FMO4 FNBP1 FNDC3A FOCAD FOLH1 FOLR2 FOXJ3 FOXN2 FOXP1 FRAS1 FRMPD4 FRS2 FSTL4 FXYD7 GAB1 GABARAPL1 GABRD GALNT17 GATM GCAT GCLM GDI1 GFAP GFOD1 GGA2 GIGYF2 GLIPR1L1 GLOD4 GLP1R GLRA2 GLS GM2A GNAT2 GNG12 GNG3 GNPNAT1 GOSR2 GPATCH11 GPC1 GPHN GPI GPRC5B GPRIN1 GRIA3 GRM6 GSR GSS GSTK1 GTF2B GTF2I GTPBP1 GTSF1L GUK1 GYG2 H2AP H3C11 HADH HAO1 HARS1 HAUS2 HAX1 HCFC1R1 HDAC11 HELLS HERC2 HIF1A HIPK2 HIPK3 HLF HMGN5 HMMR HOPX HOXD13 HPCAL1 HS6ST3 HSD11B1L HUS1 IARS1 IDE IL16 IL1RAPL2 IL27RA IMMP1L IMMT IMP4 INO80D INPP5B INVS IPCEF1 IPO4 IQSEC1 IQSEC3 ITGA2 ITGB1BP1 ITGB3 ITGB6 ITPKB ITPR2 IZUMO4 JPT1 JTB KANK1 KCNAB2 KCNJ10 KHSRP KIAA1217 KIAA1958 KIF5A KIF5B KIR2DL4 KLF15 KLHL22 KLK2 KLRD1 KRT13 KRTAP10-12 L1TD1 LAGE3 LAMTOR2 LAMTOR3 LCA5 LDB2 LDB3 LDLRAD3 LEPROT LGMN LIN7C LLGL1 LMAN1 LNX1 LONP1 LOXL2 LPAR1 LPCAT1 LPP LRRC37A3 LRRC61 LRRFIP1 LRRTM2 LSM4 LSS LUZP1 LY6E LYLDT1 LYNX1 LYRM1 MAB21L2 MAFG MALL MAML2 MAN2A1 MAP1LC3C MAP2K4 MAP3K13 MAP4K4 MAP7D2 MBD4 MBOAT1 MCC MCTP2 MDH2 MEA1 MECOM MECP2 MED10 MED13L MED29 MEGF9 METTL13 METTL26 METTL3 MIF MINDY4 MKI67 MKKS MKRN1 MMP2 MMP24 MMRN2 MOB2 MOB4 MORC1 MPC2 MRPL14 MRPL15 MRPL4 MRPL41 MRPL49 MRPL54 MRPS10 MRPS22 MRPS25 MRTFA MTAP MTF1 MTHFR MTMR10 MTMR4 MTMR7 MYBL1 MYL2 MYO19 NAA38 NAAA NABP1 NAGPA NAT14 NAV1 NBL1 NDUFA13 NDUFA7 NDUFA9 NDUFAF6 NDUFS1 NDUFV2 NDUFV3 NEBL NEDD8 NEK9 NELL2 NEMP1 NETO1 NEUROG2 NF2 NFATC2 NFATC4 NFIC NFYC NIPAL2 NKX2-2 NME1 NME3 NOTCH2 NPAT NPL NPM1 NR2E3 NR4A1 NRXN2 NSD1 NSMCE4A NSMF NT5DC3 NUCB1 NUP88 OCLN ODAD2 OGDHL OLFML1 OTUB1 OTUD1 OTULIN PAK1 PAK2 PANK2 PAOX PARD3 PARP2 PBDC1 PCDH10 PCGF5 PCMTD1 PCSK1 PCSK1N PDCD2 PDE1C PDE2A PDK3 PDLIM5 PDXK PEX14 PGAM1 PGAP4 PGK1 PHEX PIK3CB PIN1 PITPNM3 PLAGL1 PLAUR PLCB4 PLCZ1 PLK4 PLXNB1 PMS1 PNPLA8 PNRC1 POLQ POLRMT POR POSTN PPA2 PPFIA3 PPIA PPIP5K1 PPM1A PPP1R35 PPP2R1B PPP2R3A PPP2R5B PRDX2 PRDX6 PRELP PREX2 PRKACA PRKAR1B PRKCE PRPF19 PRPS1 PRR13 PRRC1 PRRC2B PRRG4 PRRX1 PRSS3 PSD3 PSEN1 PSEN2 PSG9 PSMA6 PSMB1 PSMB10 PSMB3 PSMB7 PSMD13 PSME3IP1 PTGER4 PTGS2 PTK2B PTN PTPN12 PVR PYY RAB15 RAB23 RAB30 RAB3C RAB6B RAPGEFL1 RARG RARS2 RASSF5 RASSF9 RBM6 RCOR3 RDX RETNLB RETREG2 REX1BD RFFL RFTN2 RFX3 RGS12 RGS4 RHOBTB2 RHOT2 RIC8A RIMS1 RIMS3 RIPOR1 RND1 RNF10 RNF157 RNF175 RNF187 RNF40 RNF44 RNFT2 RNPS1 ROR1 RORA RPS3A RPS6KC1 RPUSD3 RUNX1 RUSF1 S100A2 SACK1E SALL1 SALL4 SAP30L SASH1 SASS6 SATB2 SBK1 SC5D SCAMP1 SCAMP5 SCFD2 SCIMP SCML2 SCN7A SDHA SDK1 SEC23A SELENOH SELENOS SEMA3C SET SETD5 SETX SEZ6L2 SF3B2 SFSWAP SFT2D2 SGCD SH2B2 SH2D3C SH3BP5 SHANK2 SHC4 SHD SIGLEC6 SIM2 SIN3B SIX2 SKP1 SLC17A2 SLC18A2 SLC20A1 SLC22A3 SLC25A12 SLC25A22 SLC25A3 SLC25A44 SLC25A6 SLC2A6 SLC30A6 SLC35E1 SLC38A9 SLC43A1 SLC44A1 SLC45A1 SLC66A2 SLC6A11 SLC6A17 SLC7A13 SLMAP SMAD1 SMAD4 SMAGP SMARCA4 SMARCC1 SMC5 SMG6 SMIM15 SNCB SNPH SNTG2 SNX32 SON SOWAHC SP4 SPATA6L SPCS1 SPIRE1 SPRR1A SPSB1 SPTBN2 SPTLC2 SRPRB SRSF5 SSBP1 SSR3 ST13 ST6GALNAC6 STAT3 STATH STK17A STOML1 STRBP STUB1 STUM STXBP2 STXBP6 STYX SUDS3 SUGP1 SULT1E1 SULT4A1 SUPT4H1 SUSD4 SYCP3 SYNGR3 SYP SYT13 TACR1 TACSTD2 TAGAP TAMM41 TAPBP TAS2R13 TBPL1 TBX5 TCEA2 TCEAL2 TCF4 TCF7L2 TF TFEC THSD7B TIMM13 TINF2 TIPRL TJP2 TLR8 TMC7 TMEM128 TMEM151B TMEM182 TMEM208 TMEM230 TMEM59L TMEM64 TMEM87B TMLHE TMPRSS15 TMSB10 TMX1 TNFAIP8 TNFRSF21 TOB2 TOM1 TPI1 TPRN TRAF4 TRAPPC1 TRAPPC13 TRAPPC2L TRAPPC4 TRD TRIL TRIM62 TRIM9 TRIP11 TRMT112 TRPM6 TRPV2 TSC22D2 TSEN54 TTBK1 TTC17 TTC39C TUBA4A TUBG1 TXN UBA5 UBAC2 UBE2H UBE2M UBE3A UBIAD1 UBR3 UBR4 UBR5 UCP3 UNC13A UNC5A UNC5D UPP2 UQCRC1 UQCRQ URI1 UROS USH2A USP46 UTP18 UTP20 VDAC3 VGLL2 VMA12 VMO1 VNN1 VPS37A VSTM2L VXN WDR37 WDR75 WDR77 WDR83OS WEE1 WIPF1 WNK2 WNT1 WSB2 WWTR1 XKR4 XRCC6 YIPF6 YPEL4 YWHAB ZBED4 ZBTB21 ZBTB47 ZC3H12A ZCCHC10 ZFP1 ZFP14 ZFP36L1 ZFR ZFR2 ZFYVE9 ZKSCAN1 ZMYND8 ZNF148 ZNF174 ZNF24 ZNF35 ZNF462 ZNF473 ZNF507 ZNF688 ZSWIM9 ZZZ3
